Paper: PMC9396877
Source: Rummagene, which extracts columns of genes from supplementary tables. Genes are given as human symbols even where the study used another organism, and not in the table's order.

Column: 13045_2022_1326_MOESM1_ESM.docx-0-Antibody
Caption: IMC to analyze TIME evolution from diagnosis to POD24 using 36 metal-tagged antibodies in **1**  Additional file 1. Study methods and supplementary figures and tables
Genes (19): TBX21, PTPRC, ICOS, PDCD1LG2, CR2, CD68, SMN1, NCAM1, CR1, CD27, CD163, CD47, CD274, IL7R, PECAM1, CXCR5, IDO1, CD14, CD19
